Paper: PMC12118864 (part 6 of 10)
Source: Rummagene, which extracts columns of genes from supplementary tables. Genes are given as human symbols even where the study used another organism, and not in the table's order.

Column: pone.0314125.s001.xlsx-5_Major_with_targets-S_officinalis
Genes (714): FABP1, DHODH, PTGFR, STK26, QRFPR, ALOX15, NQO2, S1PR2, CA5B, BCAT2, MMP16, RORC, CASP8, SLC18A3, KCNA3, ABCC1, P2RY1, CYSLTR1, AOC3, RORB, HDAC5, PTGDR2, ADRA1B, SRD5A2, PIM2, GRIN2B, GAPDH, AKR1C3, SQLE, GABRB3, QPCT, APP, F2RL3, AVPR1A, PDE3A, NPC1L1, CACNA1B, CCR9, HSPA1A, TERT, CETP, CDK2, LYPLA1, CCR8, KCNA5, CTRB1, MPI, RASGRP1, SLC5A1, STK33, ERBB2, LSS, SRD5A1, F2, JUN, CASR, PREP, HRH1, THRB, PIK3CB, MAP2, ANPEP, RXRA, PADI1, CHRNA3, HTR2B, PTPN22, XPO1, MDM2, USP10, G6PD, CLK2, HRH3, PNMT, CASP6, PDE7A, CHRNA4, HTR6, BRS3, ACHE, EEF2K, YWHAG, PDE5A, CD81, EIF4H, CHRM4, CTSS, KDM4E, ADH1C, NAT1, CDC25C, CASP2, FLT4, GRM5, SCD, PTPRF, CAD, CDK5R1, GPR84, PIM3, CCR1, PGR, IMPDH2, MKNK1, GLRA1, NOS3, CYP3A4, MTOR, AKR1C1, F3, AMPD2, BCL2, HSP90AA1, SLC6A9, RASGRP3, SLC47A1, TTL, ELANE, PLAU, LYPLA2, ADAMTS4, GRK2, FDPS, PRKCQ, MAP3K14, TACR1, PTK2B, SLC22A2, RPS6KA5, TPO, HMOX1, RORA, FABP2, RAP1A, TRPV3, HRH4, S1PR4, CHRM2, STS, HCRTR1, CSNK1D, CYP26B1, METAP1, CEL, HPGDS, MMP2, CYP11B1, EP300, F10, SLC6A2, SLC10A2, KCNJ11, CNR1, ALOX5, PLK1, CHRM5, NQO1, CYP2A6, NR3C1, CA6, EPAS1, SLC6A3, CTSH, HDAC11, ADRA2C, CCND3, KDM4C, FAAH, MMP13, GC, ALDH5A1, PABPC1, HDAC3, EIF2AK1, KDM2A, PTGES, RARA, PIK3CA, MAPK9, CCNE1, CD38, CFTR, MAPK3, MAOA, PRCP, PLA2G6, PTGDR, PPM1B, PIN1, PANK3, ITK, PDE2A, ABCG2, MAP3K5, PDE11A, CCNE2, PSMB1, MMP14, PRKCZ, SCN2A, TGM2, NTRK1, TYMP, CASP1, AKR1C4, PAK1, BRAF, PPARG, CASP7, TLR7, PSMB5, FPR1, ADA, CXCR2, NAAA, AKR1B10, NR1I2, HNF4A, PDE4B, KIF20A, RET, MAPKAPK2, GCK, PNP, NEU2, KCNN3, HTR2A, TLR8, KDM4A, MC4R, TNNC1, CCR2, BRD9, ADORA1, TNF, PTGER3, HSD17B1, SAE1, MAPT, DPP4, THRA, TYK2, MYLK, CDC25A, GLUL, EPHA4, TTK, DNTT, CTSB, CCNB3, PARP10, ABCC9, ICAM1, PTPN1, ROCK2, BRD1, ADK, FLT1, CA9, LIPE, PTAFR, TOP2A, KCNMA1, GABBR1, NPY5R, AKR1B1, PADI4, ITGB1, MAPK8, ECE2, GABRA5, PLA2G4A, ADH4, CDK4, PDGFRA, CCKBR, GRIK1, EBP, LCK, MAPK14, JAK1, PTK6, CLK1, IGFBP3, CTSD, PIK3CG, HTR1B, IDO1, KMT5A, BRD2, F7, RXRB, FABP3, ESR1, KCNH2, NOS1, SLC18A2, NOTUM, JAK2, HCRTR2, UGT2B7, SCN10A, FABP4, REN, FADS1, PRKCH, CALM1, CA14, GPR55, DBF4, ADRA1A, CAPN2, CYP27A1, AHR, MMP8, LIPA, PTPN2, BCHE, AMPD3, SLC16A1, FABP5, CDK8, PTGS2, DHCR7, MTNR1A, VCAM1, IGF1R, DRD3, HSD17B3, PTGER4, CCNC, RBP4, CCR4, CYP1A2, NPY2R, GSK3B, SIRT2, UQCRB, PLA2G7, KCNK2, GRIA4, SPHK2, GBA1, CISD1, TNNI3K, CPB1, OPRD1, ALB, ADH1B, KCNE1, EZH2, DCTPP1, PDE10A, KIT, CCND1, CHRM1, TTR, POLA1, SCN5A, TNKS, NR1H4, NOD1, CA13, BACE1, TBXA2R, INSR, SLC5A2, ATP12A, HCAR2, BRPF1, IL6, PRKDC, C5AR1, PTPRG, CYP51A1, CES2, PDE4D, NLRP3, DNMT3A, ENPEP, KAT2B, OXTR, HSD17B2, ALOX5AP, PDE7B, ADORA3, GRM1, TSPO, MST1R, CREBBP, ATIC, SLC5A7, UPP1, CA12, GRIA2, BRD4, TLR9, TUBB1, MALT1, MCHR1, CTSL, GPR88, CYP2C19, DRD4, TRPM8, MAPK10, HDAC4, ABHD6, GLI1, CHRM3, HTR1D, NR1H2, AKR1C2, PRSS1, MMP3, MET, MTNR1B, CYP26A1, RELA, ALDH1A1, LTA4H, HDAC7, CSNK2A2, UTS2R, GABBR2, CYP2C9, MMP9, GABRG2, IGFBP5, PLA2G1B, AKT1, AR, HSD11B2, KIF11, NOS2, DAO, NR4A1, BRD3, POLB, AURKA, ABAT, PGGT1B, ESR2, PTK2, TYR, HRH2, PYGM, CES1, TRPV1, GABRA2, OPRM1, MME, RIPK2, KMO, TMIGD3, ABCB1, MAP2K1, SNCA, ADRB2, RARB, FOLH1, PRMT3, SHH, CXCL8, FDFT1, ADRB3, PRKCA, SELE, PDE9A, GRIN2A, FNTA, ESRRB, ACP1, PADI2, STAT3, CACNA2D1, GLI2, TGFBR1, EPHB3, CYP2D6, HPRT1, PTPRC, GABRA3, CTSC, HTR7, NAMPT, MMP12, RHOA, SRC, ADAMTS5, DUSP1, GRM2, CSF1R, HDAC8, CASP3, LDHB, S1PR1, MAOB, STK3, MAPK1, SLC22A6, DUSP3, CA5A, ESRRA, PLA2G2A, KCNN2, HSP90AB1, TACR2, RPS6KA3, PPP1CC, CNR2, RNPEP, ALDH2, BDKRB2, GRM4, CSNK2A1, GCGR, CCR5, CLK4, SPHK1, CHRNA7, NR1H3, VEGFA, CA1, PER2, SELL, SLC29A1, FKBP1A, HMGCR, PRKCD, RNASEH1, KCNJ5, CA4, ADH1A, IKBKB, SIGMAR1, EGFR, AURKC, CDC45, ALPL, DNM1, CTSV, KDR, PTPN6, MCL1, P2RX7, MB, BCL2L1, PRKCG, HDAC1, HTT, EGLN3, FLT3, ADRA2A, PPARA, ADAM17, CPT1A, ALOX12, PYGL, ABL1, ERAP2, AGTR1, PARP1, NR3C2, PLA2G2D, CTRC, DHFR, CTSK, TDP2, ADRB1, HTR3A, KDM1A, BACE2, EDNRA, CA3, KDM6B, CYP17A1, SLC7A11, PIK3CD, PSEN2, TOP1, MPO, ALK, PRKCE, HLCS, GSR, SELP, KCNN1, DRD2, CDK1, S1PR3, RARG, NUDT1, ADRA2B, SIRT3, SERPINA6, RXRG, METAP2, DRD5, ACP3, GABRA1, CA2, TAS2R31, YARS1, CYP19A1, CRHR1, VCP, ADORA2A, HTR1A, SREBF2, PAOX, PADI3, PTGER2, F2R, ITGB7, PLA2G4C, PARP2, EGLN1, PLK4, CDC25B, ADCY10, ADRA1D, TRPA1, CDC7, CA7, FEN1, F13A1, IL2, PTGER1, CXCR3, TDO2, IDH1, MGLL, GPER1, PLA2G4B, FGFR1, NISCH, GPBAR1, TYMS, TAAR1, PAM, HAO1, MMP1, JAK3, GALR3, EPHX2, CAPN1, EPHX1, C1R, CYP11B2, PIM1, PTGIR, DAPK3, OPRK1, MSR1, PBRM1, PRKCB, ESRRG, AURKB, ADORA2B, LRRK2, OPRL1, VDR, KCNN4, IL6ST, NOX4, HDAC6, SLC6A4, LTB4R, SERPINH1, HDAC10, PTPN11, LDHA, PTGS1, FTO, SCN9A, FYN, ALDH3A1, ACE, DRD1, MIF, ASAH1, PPARD, HDAC2, SHBG, KDM3A, TNK2, NR1I3, S1PR5, HTR2C, CBR1, GPR18, HSD11B1, FFAR1, BBOX1, USP13, TNKS2, CHUK, CYP24A1, HDAC9, ICMT, RIPK1, CHEK1, HIF1A, RPS6KB1, CTSF, AVPR2, ADH7, SLC13A5, RGS4, GRIN1, NCEH1, CPN1, TBXAS1

Column: pone.0314125.s001.xlsx-5_Major_with_targets-T_vulgaris
Genes (730): HTR3A, CSNK2A2, MGLL, PTPN22, GPR88, RHOA, PADI4, KCNA5, PSMB5, IGFBP5, PABPC1, NOTUM, NCEH1, HSD17B2, ABL1, RORB, AGTR1, CA5A, PGR, BDKRB2, SAE1, P2RY1, DAO, UPP1, GSTM2, ADRA1D, SLC6A3, CYP3A4, MAPK9, CXCR2, ACHE, GABBR2, ITK, FABP5, AKR1C1, TNK2, CDC45, RNPEP, GRK2, EDNRA, CES1, NTRK1, CASP2, SQLE, MAP3K14, IL6, GCGR, PIM3, SPHK1, MMP16, SELP, S1PR1, NPY5R, PDE10A, CAPN2, PTGDR2, SLC29A1, STAT3, PARP1, PANK3, ADAM17, HCRTR2, CASP7, CXCR3, ADORA2B, THRB, STK3, HDAC2, BCHE, F2RL3, PRKCQ, CHRNA4, CD38, HRH2, CASP8, SCN2A, PADI2, MDM2, PRCP, GABBR1, ABHD6, CA6, HRH4, EZH2, ENPEP, TOP1, PADI1, PRKCG, BRPF1, DNTT, PRKCH, HTR1B, NISCH, TUBB1, KCNJ11, PIN1, HTR2A, RNASEH1, S1PR4, MMP8, KDM2A, NQO2, EPHX2, GC, HTR1D, KCNE1, FABP4, KIT, KIF20A, TDP2, GRIA2, YWHAG, MMP1, CCR1, ADAMTS4, SLC18A3, PER2, LIPE, MMP3, ALDH2, GSK3B, CA14, ESRRB, DRD4, ADH1B, ADRA2B, PTGFR, LSS, KCNH2, CA7, CBR1, RARG, KCNMA1, C1R, APP, RARA, GABRA1, HIF1A, GRIN1, CDK8, DHCR7, AVPR2, TNKS, CA3, NOS2, CRHR1, ADORA3, PIK3CB, MAP2K1, CCND3, CASP3, PDE4D, PLK1, PTGDR, KDM6B, HCRTR1, HDAC6, EIF2AK1, AR, GRM4, CYP26B1, HDAC1, ADA, MMP12, PYGM, SCD, GPR84, SLC22A2, MMP13, ADORA1, AURKB, HTR2B, TRPA1, TACR2, HAO1, TPO, PARP10, XPO1, PTPRF, RELA, SHH, GABRA5, MC4R, CYP2C19, ABCG2, CDK9, ESR1, RASGRP1, CDK1, ICMT, KCNJ5, MB, PRKCD, PIM2, PTAFR, AMPD2, AKR1B10, RASGRP3, DYRK1B, GPER1, ADH4, KCNA3, PPM1B, LYPLA1, MCHR1, LCK, CTSG, ANPEP, EIF4H, EEF2K, GPBAR1, NR3C2, MKNK1, AURKA, NAAA, FTO, PTGER3, HDAC7, C5AR1, NPC1L1, MAOA, PLA2G4A, RXRB, PAM, KDM4E, CASP6, GBA1, SRD5A2, PDPK1, GRM5, PTGER4, ADRB2, ADRB3, BRS3, TNF, CYP17A1, HCAR2, MST1R, CTSS, SLC5A7, BRD3, NEK2, SIRT3, PPP1CC, NOX4, RAF1, NR4A1, KIF11, DRD1, ALOX5AP, FOLH1, PLA2G2A, NOD1, UGT2B7, DCTPP1, CASR, DUSP3, GLP1R, OPRL1, TYR, CYP1A2, TRPM8, PBRM1, DRD5, ROCK2, RAP1A, ADRA2A, AKR1C4, LRRK2, CCNE1, PRSS1, STS, CHRM5, PPARA, FABP2, NPY2R, CHRM1, KCNN1, SCN9A, CLK2, MAP2, HSD11B2, PRMT3, KCNK2, PLAU, CTSB, CDK5R1, CYP26A1, TNNI3K, LDHB, ADH7, MAOB, SELE, FLT4, FGFR1, SLC6A4, SERPINE1, ACP1, RPS6KB1, MALT1, TYK2, LTB4R, CCNB3, CASP1, HDAC9, P2RX7, QRFPR, PRKCE, PDE5A, LDHA, CCR2, DAPK3, CCNC, ABCB1, PRKDC, COMT, SIRT2, TTL, KDM5B, KDM4C, KDM4A, CDK5, ALOX5, MAPK8, GABRG2, ADH1C, CACNA2D1, MSR1, SNCA, ADRA1A, PIM1, HTT, DNMT3L, PDGFRA, ADRA1B, GLI1, THRA, USP10, HRH3, CHRNA7, IGFBP3, PARP2, RXRA, CETP, CA4, FDFT1, KDM3A, PDE4A, SLC22A6, ADK, CDC7, PPARG, ACP3, BRD2, ATIC, SLC6A2, MAPKAPK2, EPAS1, DNMT3A, SIGMAR1, TLR8, PTGS1, ERBB2, PNP, GABRA3, CA13, PRKCB, AVPR1A, GABRA2, POLB, CEL, VDR, IGF1R, FLT3, ALDH5A1, CA12, PTK2, ECE2, CTSC, PTPN1, HSD17B1, CYP51A1, TGFBR1, PADI3, SLC5A1, TNNC1, KDR, F13A1, GPR35, DHFR, RIPK1, GABRB3, BCAT2, RARB, PGGT1B, PTGER2, GLUL, CHRM3, POLA1, EPHB3, KCNN4, PLA2G7, IDH1, HMOX1, OPRM1, SLC47A1, PDGFRB, EBP, RORA, CLK1, TLR7, METAP2, S1PR5, RPS6KA5, ALDH1A1, PLA2G6, CCR8, RORC, CCND1, CTSK, OPRK1, CHUK, RPS6KA3, TAS2R31, ALPL, HMGCR, FLT1, ESRRA, CSF1R, PLA2G2D, GRM2, SRC, PSEN2, NOS3, CDC25A, HPRT1, DPP4, SERPINA6, FEN1, CHEK1, CDK2, KCNN2, PDE11A, PTGS2, TERT, GLRA1, RXRG, PIK3CA, CYP11B1, LYPLA2, ABCC9, PDE4B, AOC3, GCK, ASAH1, PTPN11, ALOX15, AKR1B1, SREBF2, G6PD, CD81, CNR1, FKBP1A, GRIN2B, CYP2D6, TTR, PLA2G4B, MAPK1, CALM1, DYRK1A, DRD2, NEU2, CHRM2, EGLN3, PTGIR, IKBKB, KDM1A, RBP4, ICAM1, FAAH, VEGFA, UTS2R, AKR1C3, F10, SCN10A, FNTA, CHRM4, CDC25C, MPO, TLR4, CCR9, HRH1, HPGDS, PDE7A, TGM2, CNR2, FDPS, S1PR3, BRD1, IL6ST, TYMP, PDE9A, NLRP3, TAAR1, ERAP2, F2R, CYP11B2, MCL1, ABAT, HTR7, DNMT1, DUSP1, SELL, ALK, CCR5, KLKB1, NOS1, ELANE, TRPV1, CSNK2A1, HTR2C, SLC16A1, TTK, CCR4, MTNR1A, HNF4A, HSD17B3, TSPO, GPR18, VCP, MKNK2, FUT7, VCAM1, PTPN6, CXCL8, KAT2B, TRPV3, FYN, HTR1E, ALDH3A1, PDE3A, STK26, MMP14, ATP12A, PSMB1, MAPK14, PDE7B, CYP24A1, NR1H2, CTSF, PRKCZ, GALR3, JAK2, GPR55, PTPN2, IL2, PRKCA, REN, EGFR, PTPRG, CCNE2, CTRC, IDO1, CBFB, RGS4, S1PR2, ADRB1, CTSH, PTK6, QPCT, CYP19A1, BCL2, EP300, USP13, EGLN1, TOP2A, HSP90AB1, DBF4, SLC13A5, CPT1A, MTNR1B, HDAC11, PNMT, UQCRB, TNKS2, BCL2L1, ADCY10, SCN5A, PTGER1, DHODH, MIF, SERPINH1, MMP9, MAPT, ADH1A, HDAC3, CA2, NR1I3, JAK1, CYP2C9, KMT5A, GRIA4, PAOX, GSK3A, JUN, ADRA2C, YARS1, NUDT1, JAK3, NR1H3, ADORA2A, PTK2B, GAPDH, SLC18A2, PLK4, NR3C1, CA5B, FABP3, CREBBP, PDE2A, FFAR1, KDM5A, GRIK1, OXTR, PREP, AKR1C2, HSP90B1, NAMPT, TBXA2R, CHRNA3, MPI, TMIGD3, PTGES, BBOX1, BRD9, GRM1, CAPN1, BRAF, F2, DNM1, CACNA1B, CTSV, PLA2G4C, ABCC1, HDAC10, METAP1, PAK1, OPRD1, KCNN3, SLC10A2, CES2, CDC25B, NR1I2, PTPRC, NAT1, SLC5A2, PLA2G1B, SLC7A11, FADS1, EPHA4, TLR9, EPHX1, CA9, HSD11B1, LTA4H, HLCS, AKT1, GLI2, HTR1A, GSR, PPARD, MAP3K5, CTSL, MAPK3, ESR2, BRD4, ESRRG, AHR, ALB, SLC6A9, CPN1, HDAC4, SPHK2, MET, PIK3CG, HDAC5, SHBG, NQO1, CSNK1D, CYSLTR1, KMO, CA1, MME, TBXAS1, PIP4K2C, INSR, HSPA1A, HSP90AA1, IMPDH2, CAD, F3, RET, CTSD, BACE1, HTR6, PIK3CD, AXL, PYGL, TDO2, TACR1, ACE, GSTP1, FABP1, MAPK10, TYMS, CYP27A1, NR1H4, CLK4, ALOX12, SRD5A1, GRIN2A, CTRB1, MMP2, AMPD3, F7, DRD3, LIPA, HDAC8, CYP2A6, CISD1

Column: pone.0314125.s001.xlsx-5_Major_with_targets-Peppermint
Genes (717): CSF1R, PAOX, ADRA2B, METAP2, KAT2B, GSTK1, STK26, KCNK2, HTR2B, F10, RBP4, LTA4H, CES2, MMP2, LCK, PTPN2, UGT2B7, TBXAS1, HSP90AB1, FAAH, ADH4, GABRA1, EZH2, EGLN3, PTPN11, MC4R, PTGER4, PNP, FABP1, HSD17B3, CYP19A1, REN, KCNA3, KCNN4, HDAC4, TOP1, ALB, TOP2A, TGFBR1, CSNK2A2, PLA2G6, PARP10, ELANE, CDK5R1, TTK, HIF1A, NR1I2, HDAC5, HRH1, FABP3, CTSS, TDO2, YWHAG, ENPEP, MB, ADORA1, CYP26A1, BRD9, ALDH1A1, ATP12A, SLC18A3, HNF4A, CCR9, ESRRA, CA1, GLI1, FOLH1, CTSV, MMP12, P2RY1, HDAC6, VCAM1, USP13, FEN1, PIM2, SLC5A2, MGLL, TACR1, HDAC1, PRKCD, PRKCB, CYP17A1, MAPK9, MAPK10, ABAT, GBA1, CDK8, SIRT3, HTR1B, P2RX7, CPA1, MAP2K1, CYP3A4, HRH3, CHRNA4, PTPN1, CHRNB4, RXRB, SCN2A, STK3, KIT, LANCL2, HCRTR1, CHRM3, CREBBP, MMP3, SLC6A3, KDM4E, SIGMAR1, NTRK1, GPR18, ALOX15, EDNRA, OXER1, TNKS2, KDM5C, CCR5, CTSL, EPHB3, PTPN6, PYGL, KCNA5, CHUK, ECE1, HRH4, DHODH, PLA2G4B, METAP1, TNKS, STAT3, BDKRB2, SLC47A1, ACE, CYP2A6, OXTR, PTPRG, CCR1, MAP3K14, GLUL, ATIC, PTGER3, PYGM, CXCR2, NOD1, PIM3, AURKA, ECE2, DHCR7, OPRM1, GRM5, PANK3, ADRB2, KCNN3, TUBB1, NOS1, PPARG, PRMT3, POLB, CTNNB1, FFAR1, SLC5A1, ERAP2, NOX4, PHF8, GRM1, PDE4D, RARA, KDR, CYP2D6, CYSLTR1, TRPM8, HRH2, SHBG, NAT1, MCL1, CD38, ITGB1, PRKDC, NOS3, LIPE, PTGIR, NEU2, CISD1, ESRRB, MMP1, PRKCH, DNM1, ADRA1B, MALT1, MSR1, SCN10A, CTSF, HTR2A, PRKCZ, RNASEH1, PDE11A, BRD1, BCL2, PGR, TYMS, CA2, EIF2AK1, PDE5A, LSS, CALM1, HDAC10, CTSB, SERPINH1, CASR, LYPLA1, GABRA2, BACE1, RHOA, DRD5, GPER1, CTSC, CA14, KCNMA1, HDAC3, MAPK8, NR1H2, SLC1A2, CASP7, TMIGD3, GRK2, CACNA2D1, CASP1, KDM2A, CYP51A1, GRIK1, CA9, SLC18A2, DPP4, PDE9A, TRPV3, RET, VCP, CLK1, SNCA, DAPK3, PDE2A, GALR3, GABBR1, SLC6A9, AVPR1A, THRA, RORA, SLC16A1, PER2, AR, EGLN1, IDO1, AHR, CCND1, INSR, PRSS1, EGFR, STS, NR1I3, ERN1, HSPA1A, CHRM5, PLA2G2D, FDFT1, SCN9A, BRD2, PPARA, HDAC7, CYP2C9, DRD3, RXRA, PDE10A, CNR1, CA7, HDAC2, PLA2G4A, PTK2B, TAAR1, MMP9, DBF4, MET, ABCC1, NR1H4, TSPO, EPHX1, BRS3, HSD17B1, GPR55, PRKCE, IGFBP3, QPCT, PADI4, CASP8, CDC7, SLC6A4, EBP, AMPD3, HTR2C, PIN1, PTK6, SLC22A12, SRD5A1, PRCP, FKBP1A, CASP2, ERBB2, PTPRF, HSD11B2, PPARD, CDC25C, EPAS1, HTR3A, GLRA1, GRIN2B, GAPDH, CHRNA7, FTO, S1PR3, KDM6B, CYP2C19, GPBAR1, RPS6KB1, S1PR5, RPS6KA5, NOTUM, NQO2, KIF11, ITK, PTGER1, CDC25B, SLC22A2, SERPINA6, CEL, NR1H3, CHRM2, CRHR1, ESR1, PPM1B, MME, F13A1, CASP3, ASAH1, PTAFR, GCK, TYK2, THRB, BBOX1, PTPRC, HMGCR, AKR1C4, MMP13, CLK2, ADH1A, KCNE1, HSD17B2, EP300, ADA, CYP11B1, PARP1, ABCG2, ICMT, PAM, UTS2R, DHFR, BRAF, APP, C1R, SELP, MDM2, ALK, CETP, CDC45, HTR1A, PSEN2, CAPN2, AMPD2, SIRT2, SELL, CDK2, CES1, VDR, CYP27A1, CYP24A1, FGFR1, G6PD, RPS6KA3, GC, FNTA, AKR1B10, ALOX5AP, RASGRP1, HCAR2, MIF, XPO1, EPHX2, KMO, JAK1, RORC, PLG, F3, KCNN1, S1PR2, IL6ST, ESR2, TERT, TAS2R31, NAAA, RARB, GRIA2, JAK3, IGF1R, RORB, CAD, MMP14, DUSP3, ADRA2C, DRD2, GSK3A, FADS1, AKR1C2, PRKCA, ABCB1, NPY2R, CYP26B1, C5AR1, FLT4, MAPK14, PLA2G7, CHRNA3, AKR1C3, ACHE, DUSP1, SLC6A2, CLK4, TNF, SELE, ADAM17, TNK2, ADH1B, BRPF1, LYPLA2, PLA2G1B, ADRA1A, CASP6, PADI1, PLAU, NCEH1, KDM4A, KCNN2, CA12, NPC1L1, CA5B, PTGS2, F7, HCRTR2, KDM4C, ADRB3, TTR, CHEK1, PSMB5, F2, ADRB1, HLCS, MTNR1A, RARG, HTT, PADI2, MAPT, PDE3A, SLC29A1, SPHK2, TRPA1, AOC3, GRIN1, IKBKB, CCR4, ALDH3A1, ALOX5, HDAC9, MST1R, HPRT1, HTR1D, HAO1, TRPV1, AURKB, CCR2, DRD1, PBRM1, CA4, GRM4, GABBR2, JUN, UQCRB, HSP90AA1, RGS4, MAP3K5, ABCC9, PLA2G2A, TPO, ADRA2A, PTGER2, DAO, JAK2, NPY5R, BCL2L1, SPHK1, PGGT1B, USP10, OPRL1, NUDT1, PDE7B, CHRM4, TGM2, NQO1, ROCK2, MAPKAPK2, CXCR3, ALDH5A1, EPHA4, GABRA5, CHRM1, PTK2, GCGR, RAP1A, PARP2, MCHR1, ALPL, GRK6, GABRA3, SAE1, OPRK1, GRM6, PRKCG, PTGES, CPB1, BRD4, PNMT, HDAC11, S1PR4, NAMPT, AVPR2, PLK4, HTR6, TLR9, LDHB, CA6, HPGDS, HTR7, GRIA4, PRKCQ, SRD5A2, GLI2, CD81, DRD4, NISCH, SLC7A11, PAK1, DCTPP1, KCNH2, BRD3, LDHA, CTSK, NOS2, MKNK1, GPR84, CCNB3, ANPEP, S1PR1, GABRA6, PIK3CD, CDK1, VEGFA, ACP1, PTGDR2, PREP, HAO2, ACP3, MAP2, CA5A, PTGFR, RNPEP, SHH, TTL, CDC25A, NR3C2, PIK3CA, TNNI3K, ABHD6, CYP11B2, PPP1CC, SLC6A12, FABP5, CSNK2A1, CAPN1, PTGS1, ADK, ALOX12, RXRG, CA3, KDM1A, CA13, PLA2G4C, HDAC8, ADAMTS4, DNMT3A, NR3C1, IL2, GSK3B, MPO, PTPN22, PTGDR, SLC5A7, MMP16, MAOB, BCHE, DNTT, NR4A1, F2RL3, IGFBP5, IL6, ADRA1D, GSR, ABL1, PDE4B, FYN, FDPS, RIPK1, PABPC1, IDE, SRC, RELA, PIK3CG, TNNC1, SLC13A5, TACR2, BCAT2, LTB4R, SLC10A2, KMT5A, MAPK3, PIM1, FLT1, MPI, EIF4H, F2R, TDP2, ADORA2A, FABP4, CTRB1, CCNE2, CXCL8, TYR, AKR1C1, SCN5A, AGTR1, TBXA2R, MAPK1, TLR7, CBR1, FLT3, ADORA2B, MMP8, NLRP3, ADCY10, SCD, POLA1, ADH1C, RASGRP3, HMOX1, CTSH, LIPA, TLR8, PADI3, CYP1A2, EEF2K, ESRRG, CNR2, YARS1, AKR1B1, ADH7, GABRB3, CSNK1D, SREBF2, CPN1, IDH1, GRM3, AKT1, ITGAL, PLK1, IMPDH2, CTSD, LRRK2, ICAM1, UPP1, FABP2, FBP1, TYMP, MTNR1B, HSD11B1, PIK3CB, PSMB1, ADORA3, OPRD1, SQLE, GRM2, CACNA1B, MAOA, GPR88, KDM3A, KIF20A, SLC22A6, ALDH2, CCR8, CTRC, CPT1A, QRFPR, PDE7A

Column: pone.0314125.s001.xlsx-5_Major_with_targets-Z_officinale
Genes (705): ABCC9, BRD1, ENPP2, DHODH, P2RX3, BRAF, TERT, PDK1, ICAM1, TOP1, RNPEP, PTK2, TNK2, CCNE1, MCL1, PARP10, EPAS1, EGFR, FLT4, USP10, ADORA1, PBRM1, KCNJ11, CDC7, CTSS, MPO, TDO2, PSEN2, CCND1, RARA, GABRG2, CAPN2, TRPM8, PNP, MAP3K14, GAK, EPHX2, TSPO, PIK3CA, HTR2A, GABRA5, SLC22A2, MB, JUN, HAO1, ACHE, SCD, ATP12A, ABAT, ADRB2, ERBB2, FGFR1, FAAH, CDK1, EP300, NPC1L1, PTGS1, S1PR4, CREBBP, CHRNA3, KDR, GABBR2, FABP2, IL6ST, GCGR, HSD11B2, QRFPR, MTNR1B, DHCR7, SRD5A2, THRA, PTGDR, MET, ADRA1A, CYP2D6, PRKCA, MAPK9, ECE2, METAP1, GLI2, NAMPT, SLC18A3, KCNJ5, ADRA2A, OPRM1, PRCP, PLG, ESRRG, TRPV3, PTGIR, HSD17B2, PTPN11, TNNI3K, CASR, CPT1A, DYRK1B, COMT, ROCK2, ALDH2, IKBKB, CTSH, CTSK, CYP11B1, TTR, METAP2, VEGFA, CYP11B2, HTR1B, PRKDC, NAAA, CAD, HPGD, CDC45, GSR, POLA1, RASGRP3, PDF, CYP19A1, MSR1, SLC22A6, TDP2, NR3C1, KCNJ1, SERPINH1, PLK4, UQCRB, NAT1, HSD17B1, PDE7B, DRD2, HCAR2, MGLL, NR4A1, CTSV, ADH1C, PREP, CXCL8, SCN2A, CFD, HASPIN, PTK2B, DBF4, ANPEP, CYP2A6, AOC3, CA5B, PRKCG, PPARG, KMT5A, PIK3CG, EPHB4, CHRM4, CCR4, LTA4H, ALDH1A1, SLC6A4, GSK3A, CDK9, ACACB, PLA2G4C, MAOA, KCNK2, BRD3, KDM2A, UPP1, DRD1, FLT3, WNT3A, PIM3, KCNA5, TK1, UGT2B7, PARP2, MAPK10, ADRA1D, NOD1, CA1, PDE9A, SREBF2, CAPN1, TOP2A, PLA2G4A, CYP2B6, CYP1A2, TTK, TYMP, ADORA3, HRH4, BRD4, NR1I3, ECE1, KAT2B, GABRA3, KCNA3, F10, CCR1, PDE10A, PRMT3, PER2, F2R, DPP4, ALDH3A1, ABL1, CHRM1, CEL, LSS, CETP, CENPE, CYP24A1, PRSS1, KCNH2, EGLN1, HDAC8, CTSL, PTGER1, HSD17B3, CHRM5, CCND3, POLB, QPCT, CHRNA7, ACE, BCAT2, TPO, RIPK1, FABP3, PDPK1, KDM1A, SAE1, SPHK1, PTGER3, SPHK2, KCNN1, KDM4C, PTPN1, MC4R, THRB, PIN1, RNASEH1, FDPS, GRM4, LYPLA2, CCNE2, DNTT, CCR2, ADRA2B, CXCR3, HDAC2, RORA, DUT, AVPR1A, GALR3, CES1, GPR55, SIRT3, FTO, KCNN4, PTK6, NR1I2, PLA2G2D, SCN5A, FDFT1, CALM1, RBP4, CDK2, MAP2, GRIN2B, S1PR1, TACR2, CASP1, SYK, CTSF, SCN9A, JAK3, HCRTR2, SIRT1, PPM1B, CYSLTR1, MMP8, TLR8, STK26, SRD5A1, MMP9, PGR, CA12, NMT1, ABCC1, GABBR1, NUDT1, CA14, PARP1, ADH1A, PTGER4, MMP13, FLT1, CCR5, OPRL1, BRD2, DNMT3A, ADRA2C, RXRA, DRD4, TGM2, CDK5R1, TMIGD3, SQLE, HPGDS, MMP3, KCNN3, HTR2C, IGF1R, LDHA, GRIK1, CYP26A1, RAP1A, CPN1, AKR1C3, AKR1C2, CDK7, MTOR, OPRK1, TLR9, HMGCR, CYP51A1, ADRA1B, PTPN2, NR1H4, MAPT, HDAC4, GRK2, ADRB1, PPARD, HNF4A, F13A1, PSMB5, HDAC6, CYP17A1, HDAC3, GRM5, RET, PDE11A, CSF1R, PTAFR, ESRRB, F2, CHEK1, ESR1, RELA, KMO, FCER2, PGGT1B, TLR7, NOS1, ADORA2A, GRM1, CA6, TAS2R31, CYP2C19, DCTPP1, SCN10A, AVPR2, ITK, NOTUM, XPO1, PLA2G7, SLC27A4, SLC7A11, CYP26B1, CDC25C, PABPC1, DUSP1, MMP1, FEN1, HTT, PRKCD, PYGL, PRKCB, CYP2C9, FOLH1, BRPF1, CTSB, BRS3, STK3, GRIN1, RPS6KA3, BCL2L1, GAPDH, HCRTR1, VCAM1, HSPA1A, ASAH1, RASGRP1, MTNR1A, CHRNA4, ADH7, ABHD6, DYRK2, PLAU, SLC6A2, AKT1, CTRB1, MDM2, LRRK2, CSNK1D, F2RL3, PDE4D, TYMS, GLRA1, ELANE, NR1H2, PLA2G2A, PDE7A, HTR1A, GPER1, LIPA, KCNMA1, CA7, CYP27A1, KCNE1, MAOB, C1R, PTGER2, EIF2AK1, RCOR1, PTPN22, TBXAS1, CCR9, CNR1, HSP90AA1, ADH4, ALOX15, SLC5A2, TNNC1, NQO1, CACNA2D1, PLA2G6, MAP2K1, HTR1D, ABCG2, GCK, PRKCQ, USP13, CHUK, CXCR2, TUBB1, HTR2B, DUSP3, HRH3, TNF, LIMK1, FKBP1A, TGFBR1, DHFR, RARG, CA4, GABRB3, CA13, IL6, PRKCZ, ALK, CSNK2A1, DRD5, CHRM3, MCHR1, BBOX1, NPY2R, C5AR1, CLK4, HSP90AB1, SELE, PIM1, BDKRB2, TBXA2R, CDK8, DAPK3, INSR, HDAC7, AKR1B1, YWHAG, SHBG, HDAC1, TNKS2, DYRK1A, ESRRA, AURKA, EPHB3, RXRB, MKNK1, P2RY1, PTGFR, CHRM2, PFKFB3, KIT, MAPK1, BCL2, PAOX, PAK1, ICMT, ABCB1, TRPA1, NISCH, FYN, PDE2A, HIF1A, GRIA2, RPS6KA5, ROCK1, ADAM17, BACE1, ALOX5, SLC18A2, ADRB3, JAK2, TTL, EPHA4, ESR2, DNM1, CCNB3, HTR6, REN, SLC13A5, HDAC5, CA9, ENPEP, SIGMAR1, NLRP3, HRH2, PTGES, GSK3B, HMOX1, IMPDH2, NTRK1, PDE4B, NQO2, STAT3, ADAMTS4, HDAC11, CLK1, HDAC9, MIF, WEE1, PIK3CB, HLCS, PLA2G1B, LDHB, ATP4B, CTRC, CD81, RHOA, PTGDR2, LYPLA1, HRH1, PSMB1, MAPKAPK2, EBP, CACNA1B, KIF20A, KDM4A, PIK3C2B, MAPK3, SLC5A7, S1PR3, ALOX5AP, KCNN2, CSNK2A2, ALDH5A1, CYP3A4, TACR1, CA2, KDM4E, PRKCE, SLC16A1, P2RX7, CASP3, SIRT2, ADH1B, FNTA, AKR1C1, GRIA4, PTPRC, CBR1, EDNRA, ALPL, SLC10A2, FADS1, MST1R, PANK3, RORC, EZH2, CTSC, MAP3K5, MAPK8, CISD1, PTPN6, NR1H3, ACP3, EEF2K, CES2, SLC6A9, AHR, ALOX12, PIK3CD, GC, HDAC10, PTGS2, FABP1, GPR18, NOS2, PTPRF, NCEH1, VCP, CCR8, CDC25A, NOS3, RXRG, RARB, GABRA2, LTB4R, BCHE, AKR1B10, ADA, PPARA, SLC47A1, GLI1, PPP1CC, BRD9, AR, DAO, SNCA, PRKCH, PLA2G4B, GPR84, GRIN2A, CLK2, OPRD1, HSD11B1, GBA1, DRD3, RGS4, LIPE, MAPK14, EGLN3, CRHR1, CD38, CA3, KIF11, TRPV1, TYR, PAM, GLUL, JAK1, ACP1, HTR7, SHH, IDH1, KDM6B, NPY5R, FFAR1, S1PR5, EIF4H, VDR, ALB, TAAR1, FABP5, ADAMTS5, CDC25B, NR3C2, APP, CCNC, HTR3A, PLK1, HPRT1, TNKS, MALT1, PDE5A, ADCY10, CNR2, PDGFRA, TYK2, CTSD, IDO1, PIM2, EPHX1, LCK, ADORA2B, GABRA1, GRM2, RORB, SERPINA6, OXTR, UTS2R, PNMT, SLC6A3, CA5A, SRC, FABP4, RPS6KB1, GPR88, MPI, G6PD, PDE3A, AURKB, STS, S1PR2, GPBAR1

Column: pone.0314125.s001.xlsx-T_vulgaris-Eugenyl_Acetate
Genes (97): MKNK2, ADRA1A, ADORA1, CBFB, TSPO, PARP1, AURKA, ADORA2B, CYP11B1, MIF, ADORA3, GRM5, PDGFRB, NOS1, HSD11B1, PDE7A, CHRM3, TNNI3K, CASP7, TDO2, TBXAS1, FABP1, C1R, CCNE1, MAPK8, GABRA5, TMIGD3, EPAS1, KDR, NOTUM, ALDH2, PDE5A, GABRB3, MAPK14, BDKRB2, GABRG2, NAAA, BRPF1, PIP4K2C, CES2, GALR3, ALDH3A1, MGLL, USP10, RAF1, CCR1, LRRK2, CTSL, PSEN2, AKT1, CCR4, PRKCA, CASP3, CHRM1, MAPK10, FLT1, CES1, PDE10A, CDK1, JAK3, USP13, PTK2, PDE7B, JAK1, HSP90B1, NUDT1, CTSG, GCK, PTK2B, GABRA3, CHRM5, TNKS2, CDC7, CDK2, JAK2, GABRA1, TYK2, NPY5R, GABRA2, HTT, CRHR1, ERBB2, MKNK1, TLR9, PDPK1, CCNC, CCR2, LIPE, RPS6KB1, CYP11B2, GRM4, TNNC1, PTGS1, ABL1, ADORA2A, GRM1, NOS3

Column: pone.0314125.s001.xlsx-T_vulgaris--Humulene
Genes (100): ESR1, PARP1, MDM2, CHRM3, HSD11B1, TBXA2R, MAPK10, KCNA5, KIF11, BRD3, SHBG, CYP1A2, PTPN1, HIF1A, ADRA1D, RORC, ADORA2A, SLC6A2, CYP3A4, ICMT, PGGT1B, HTR2B, OPRD1, MAPK9, MAPK14, CTSL, SREBF2, VDR, TACR1, HTR2C, ADRB1, MTNR1B, MTNR1A, ADRB3, CYP17A1, SLC6A3, LSS, CYP2C9, EBP, CTSK, ALOX5, NLRP3, HTR2A, CHRM4, SQLE, ADRA2B, TSPO, METAP2, PPARA, TTL, RAP1A, GPBAR1, AR, HRH2, HCRTR1, CTSB, MAOB, MMP9, NR1H3, BRD2, HCRTR2, GABRA5, PTGS1, GSK3B, ADRA2A, ALDH1A1, POLA1, PABPC1, DRD1, EPHX1, CYP2D6, SRD5A1, PDE10A, EPHX2, POLB, ESR2, PREP, ADORA3, DNTT, ADRA1A, HMGCR, IMPDH2, MGLL, NR3C2, DRD4, CHRM5, S1PR1, PTAFR, DHCR7, NR1H2, CSNK1D, CYP19A1, NPC1L1, DRD3, PPARD, CES2, BRD4, HTR6, KCNH2, OPRM1

Column: pone.0314125.s001.xlsx-T_vulgaris-Methyl_Salicylate
Genes (98): PRKCG, CA1, CES2, AXL, NEK2, CA5B, KMT5A, KCNMA1, MB, CDK5R1, DYRK1A, HSD11B1, CNR2, CA3, ADORA1, CHRNA3, CCND1, CDK2, RARB, TYR, ALB, CHRM5, GRM4, ADORA2A, SERPINH1, TLR4, NQO2, TERT, NCEH1, PRKCB, LDHA, CA12, SQLE, AKR1C2, GPR84, FUT7, PRKCZ, OPRM1, ALOX15, CA9, CA4, ADRA1B, HTR1E, ADORA3, IGF1R, RPS6KA3, ALK, MTNR1B, EGLN1, DAO, CA13, ADORA2B, TLR9, EPAS1, METAP2, ADRA1D, GSK3B, CCNE2, PRKCE, GRM5, BCL2L1, OPRK1, PLAU, CA2, SRD5A2, ESR1, HTR2B, AKR1C1, CA14, DPP4, ERBB2, HSP90AA1, POLB, CA5A, NISCH, RARG, CA7, ADRA1A, ALPL, F2, CHRM1, SERPINE1, HTR1A, PLA2G4B, MPI, GSK3A, CA6, CDK1, ESR2, PDPK1, CDK5, MCL1, CES1, PTK2, CCNB3, AOC3, LDHB, CYP1A2

Column: pone.0314125.s001.xlsx-T_vulgaris--Cubebene; pone.0314125.s001.xlsx-Z_officinale-α-cubenene
Genes (89): CES1, PLA2G1B, PRKCH, RBP4, CYP19A1, MGLL, SLC6A2, TERT, PIN1, ESR2, PTGES, SRD5A1, BCHE, BACE1, PGR, AKR1B10, SLC6A4, CDC25B, PTGS2, AR, PPARA, HSD17B3, FABP5, CES2, LSS, PPARD, FNTA, MAOB, NPC1L1, PDE4D, SLC6A3, SHBG, CYP2C19, TOP1, SQLE, NR3C2, POLB, DHCR7, ALOX5, PTPN11, FAAH, NR1H2, CNR1, TRPV1, HTR2A, ADORA3, HSD11B1, G6PD, SERPINA6, HIF1A, PREP, MAPK3, NR1I3, ACP1, FABP1, PTPN1, CDC25A, FABP3, CD81, FABP4, CYP1A2, NR3C1, NOS2, PTPRF, TRPA1, SREBF2, CYP51A1, SRD5A2, NR1I2, PTPN2, RORA, CHRM2, CTSD, PTPN6, ESR1, UGT2B7, HSD11B2, SIGMAR1, RORC, PPARG, PTGS1, SCD, ACHE, CXCR3, CYP17A1, CNR2, CCR5, HMGCR, NR1H3

Column: pone.0314125.s001.xlsx-T_vulgaris-β-Cubebene
Genes (29): PGR, MGLL, PTGES, CNR2, MAOB, SLC6A2, ESR1, CXCR3, CYP19A1, CYP2C19, AR, ACHE, PPARA, HTR2A, POLB, PTGS1, CYP1A2, PIN1, SHBG, SLC6A4, NR1H3, UGT2B7, HSD11B1, BCHE, CHRM2, PTGS2, ESR2, NR1H4, AKR1B10

Column: pone.0314125.s001.xlsx-T_vulgaris-α-Copaene; pone.0314125.s001.xlsx-Z_officinale--Copaene
Genes (99): SIGMAR1, ACP1, CYP17A1, CYP51A1, PTGER1, FABP1, FABP5, CYP2C19, NR1I2, CES1, CCR5, HTR2B, TBXAS1, ADRA2A, CHRM2, ALOX5, NR1I3, G6PD, BACE1, SLC6A2, PTGES, SLC6A3, PTPRF, PLA2G1B, HSD11B2, UGT2B7, PPARD, HSD17B3, PGR, FABP3, CTSD, ATP12A, FFAR1, SCD, CDC25B, PDE4D, CDC25A, PTPN1, NR1H3, TERT, PREP, NR3C1, PRKCH, ESR1, RORC, FAAH, PTGER2, CYP19A1, TOP1, PPARG, FABP4, CNR2, SPHK1, POLB, PTPN11, NPC1L1, NR3C2, RXRB, RBP4, CES2, ACHE, SQLE, AR, PTPN6, SRD5A1, PPARA, SHBG, ADORA2A, CD81, BCHE, SERPINA6, HMGCR, DHCR7, ADORA3, TRPA1, PTGS1, SLC6A4, PTGS2, NR1H2, SPHK2, HSD11B1, AKR1B10, ADRA2C, SREBF2, ESR2, CNR1, PLA2G4A, NOS2, ADORA1, TRPV1, LSS, MAPK3, HRH3, HIF1A, SRD5A2, TOP2A, RORA, PTPN2, TNF

Column: pone.0314125.s001.xlsx-T_vulgaris-Benzaldehyde
Genes (75): COMT, DNMT1, CA13, ALDH5A1, HDAC3, CA4, CA12, DYRK1A, HDAC8, CES2, CDC25B, GSK3B, CA6, ACHE, FYN, MCL1, CA3, CTSG, CA14, TYR, DUSP1, HDAC2, CHRNA4, CHRM1, CYP11B1, CYP2A6, CHRM2, TRPA1, DYRK1B, ALDH1A1, PTPN22, NOS2, DAO, IDO1, ADH1C, ABAT, MAOB, F2, MAOA, SRD5A2, CA5A, CES1, MGLL, HTR2A, CA2, PTPN1, MAP2K1, PTPRC, FOLH1, CHRNA7, PLAU, ADH1A, PARP1, ELANE, HDAC6, CA7, PLK1, MPO, CA9, CA5B, CHRM4, TOP2A, CYP11B2, BCHE, CTRC, CLK1, TDP2, SLC5A7, CHRM5, METAP1, DNMT3L, HDAC1, CA1, ADH1B, CHRM3

Column: pone.0314125.s001.xlsx-T_vulgaris-Benzyl_acetate
Genes (98): GABRA2, TGM2, NOS1, JAK2, NOS3, KDR, MPO, TYK2, PDGFRA, NOS2, CYP2A6, ADORA2A, GLP1R, MCL1, F13A1, TLR4, PDE7B, EGLN3, GABRA5, TRPA1, TYMS, PTPRC, CDK2, CNR1, CYP11B1, CYP19A1, CA2, HPGDS, CYP17A1, KDM5B, CA9, CA14, EPAS1, ADORA1, EGFR, CTSG, GABRB3, GRM2, NUDT1, MGLL, USP13, ADRA1D, PDE10A, EPHX1, KLKB1, MAPK10, ALDH2, PTK2B, JAK3, GRM5, ALDH3A1, BCHE, TNKS2, FADS1, ALDH1A1, CA7, HCAR2, ADRA2C, ACHE, CYP11B2, PDE7A, NISCH, PLAU, CES1, CASP3, HTT, CES2, HSP90AA1, F2, ADRA2A, HRH3, PRSS1, CTSS, PARP1, CHRNA4, DAO, PDE4A, CTRC, ADRA1A, GABRA1, GPR35, USP10, ADRA2B, CA1, GRM4, MIF, GSR, CDC7, GSTM2, KDM5A, CTRB1, CA12, MAPK8, TERT, NAAA, GSTP1, FABP1, TAAR1

Column: pone.0314125.s001.xlsx-T_vulgaris-2-Nonanone; pone.0314125.s001.xlsx-Z_officinale-n-Nonan-2-one
Genes (99): CA7, CA12, NR1I3, HSPA1A, PTPRC, PSMB5, SCN2A, CHRM2, ACHE, TRPA1, SLC6A2, DYRK1B, CTSF, PDE7A, GRM1, SIRT2, NR4A1, CES2, CLK1, GSR, CYP2C19, ABCG2, IKBKB, TSPO, SCN10A, DYRK1A, SLC6A3, MAOA, MMP8, SRD5A1, FABP4, SNCA, FABP3, ALOX5, DRD2, CHEK1, MAOB, P2RX7, CYP17A1, PTPRF, AR, CTSL, MTNR1B, ADH1B, NOS2, TTR, PTK2B, NQO2, CA3, CA9, CDC25B, ADH7, PARP1, JAK2, CTSK, SELE, CTSB, CHRM1, HLCS, MMP1, CTSV, MMP13, ADH1A, ADH1C, ICAM1, PTGS2, GRM5, NOTUM, CA2, CA1, MTNR1A, CYP19A1, PAOX, CNR2, LIPE, JAK1, CTSC, SRD5A2, SLC6A4, GSK3B, CA14, ALDH1A1, CA4, EPHX1, PSEN2, HSD11B1, MGLL, CTSS, CACNA1B, CYP11B2, CES1, PGR, CYP11B1, GRM2, CA5B, CHRM3, CA13, EPHX2, PTGS1

Column: pone.0314125.s001.xlsx-T_vulgaris-2-Heptanone
Genes (98): TPO, CA6, ADH1A, NAT1, CTSB, CDC25B, PLK1, HTR2B, CTSL, ALOX15, HSD11B1, ADH1B, EPHX1, MAOB, ALOX5, FFAR1, ALOX12, GSK3B, GABRG2, CA1, P2RX7, TAAR1, ACE, CTSK, CHRM4, CHRNA4, CHRM5, NQO1, CA5A, ACHE, SRD5A1, PARP10, GSR, CYP19A1, DRD4, CA9, CA2, IDO1, NQO2, PARP1, CA7, SLC5A7, MPO, PTPRF, GABRB3, MTNR1B, MMP13, CES2, PIN1, PPARA, SIGMAR1, ADH1C, CTSC, SLC6A3, CHRM1, HMOX1, PDE7A, CA14, CA13, SLC6A2, PRSS1, FABP5, IMPDH2, CA5B, CHRM2, CA4, NOS2, CYP2A6, SLC6A4, F2, ADH4, KAT2B, HTR7, CTSS, CES1, MMP8, GABRA2, CYP11B2, MALT1, SRD5A2, MCL1, FABP2, MGLL, PPARD, CA12, CHEK1, PREP, PTPRC, PAOX, CYP11B1, MTNR1A, AR, NR1I3, CHRNA7, DRD2, TYMS, SIRT2, CHRM3

Column: pone.0314125.s001.xlsx-T_vulgaris-2-Nonanol
Genes (100): PIM3, CHRM5, PIM1, CYP17A1, CDC25A, SLC18A3, TYK2, HMGCR, ABCC9, NPC1L1, CYP2C19, ADORA3, PSEN2, CDK1, IDO1, FABP3, LRRK2, HSD17B2, SPHK1, TRPM8, BACE1, AR, CHRNA3, HSD11B1, CCNB3, PARP1, CA1, MAP3K14, THRB, FABP2, KCNH2, JAK2, PRKCD, CHRM4, ESR2, CA6, RASGRP1, EDNRA, NR1I3, F2RL3, PRKCG, CNR2, SRD5A1, PPARD, NR3C1, JAK1, JAK3, SERPINA6, GPBAR1, PGR, PRKCH, PRKCE, CDC25B, SIGMAR1, CHEK1, APP, MAPK1, TRPV3, TRPV1, TYMS, UGT2B7, HMOX1, NR1H4, CA2, FFAR1, CNR1, KCNMA1, PYGL, CYP11B2, CYP19A1, EPHX2, DRD2, MAPK3, SLC6A3, CYP2C9, GSK3B, POLA1, PTGS2, AKR1C3, NPY5R, CHRM1, FABP5, MAP3K5, CHRM2, CHRM3, NR3C2, TGFBR1, SHBG, PRKCA, TRPA1, PRKCQ, FABP4, OPRM1, CYP11B1, SLC6A4, EGFR, MAPK14, CA4, PRKCB, ESR1

Column: pone.0314125.s001.xlsx-T_vulgaris-Methyl_eugenol
Genes (94): EP300, AR, PDE9A, EPHB3, HSD17B3, PDE2A, GRM4, XPO1, PDE3A, CHRM5, DRD2, HPGDS, CREBBP, PIK3CA, CCND3, MKNK1, PTGS1, NOS1, CYP11B2, MGLL, PDE5A, ADORA2A, KAT2B, HTT, BRPF1, MCHR1, CTSS, GRM5, USP10, HTR2A, CHRM2, KDR, JAK2, NQO1, PIK3CB, BDKRB2, P2RX7, CCNE2, GABRA5, PABPC1, HMGCR, CDC7, BRD9, RGS4, GABRA2, PDE11A, CHRM3, QPCT, CA3, CTSC, SRC, MIF, TYK2, ALOX15, CTSK, NUDT1, MST1R, CA2, CALM1, PDE7B, PDE7A, CISD1, GRM2, CYP19A1, PARP1, CYP2A6, TNKS2, CTSF, ADORA2B, LRRK2, TBXAS1, CTSV, JAK3, GALR3, CYP11B1, ACHE, JUN, GABRA1, TNKS, USP13, NQO2, CCNB3, TGM2, CYP3A4, HMOX1, CA13, JAK1, PDE10A, CTSH, CHRM1, CYP17A1, F13A1, NOS3, GABRB3

Column: pone.0314125.s001.xlsx-T_vulgaris-γ-Gurjunene
Genes (78): PLA2G4B, SCD, ADORA1, GLI1, CCR5, TRPA1, RORA, NR1I2, HMGCR, CNR2, SRD5A1, CNR1, TRPV1, SQLE, PTGER1, PTGER2, CES1, NR1H3, PTGS1, PTGES, CDC25B, PPARD, SHBG, FABP3, CYP2C19, CYP19A1, PLK1, PTPN6, NR1I3, TOP1, AHR, NR3C2, MAOB, FFAR1, SRD5A2, PTPN1, SERPINA6, MGLL, CXCR3, ADORA3, AR, NPC1L1, PTPN2, RORC, CDC25A, CHRM2, ADORA2A, PPARA, CYP51A1, LSS, RBP4, SIGMAR1, SLC6A2, POLB, PLA2G4C, HTR2A, ESR1, SREBF2, TERT, ACHE, PPARG, FABP5, GLI2, PGR, ESR2, CTSD, HSD17B3, G6PD, PLA2G4A, SLC6A4, CYP17A1, FABP1, UGT2B7, ALOX5, NR3C1, FAAH, FABP4, BCHE
